Source: Rummagene, which extracts columns of genes from supplementary tables. Genes are given as human symbols even where the study used another organism, and not in the table's order.

Genes (5): CDK4 CDKN2A MC1R MITF POT1
Column: dp0901a03.nxml--Gene
Caption: gene, but several high- and intermediate-penetrance melanoma susceptibility genes have been identified to date (**Table 1**)  Overview of High- and Intermediate-Penetrance Genes Involved in Melanoma SusceptibilityCDKN2ACell cycle regulatorCDK4Catalytic subunit of telomerasePOT1MC1RMITF

Paper: PMC6368081
